Gene lists read by software from the paper's tables and supplementary files (Rummagene). Names were converted to human gene symbols, whatever the organism studied; row order is not kept.

Genes (1024): GSTM4, MYOT, UBE2V2, DBT, JPH1, CCT3, PSMA2, SERPINB6, APOBEC2, MYL4, RAB8A, TARS3, NDUFA6, CACNA1S, RPS3A, LDB3, C3, MYOM1, DYNLL2, MARCKS, CSNK2A1, PDLIM5, TMOD4, NDUFV1, SUCLG1, RPS19, CPT1B, MYOG, TAGLN2, CCT5, NCEH1, GLOD4, HSPG2, NDUFA11, RAB7A, RPL8, ME1, AMPD1, AIFM1, RPS13, HNRNPAB, BLMH, SPRYD4, CSE1L, HPX, QDPR, PLXNA4, GPCPD1, ARPC4, BCAP31, HAGH, AKR1B1, DNPEP, HSPB7, SDHB, STK4, PRDX1, NDUFB9, TRIP10, UBA1, PITPNA, NPEPPS, YWHAQ, PICALM, LAMP2, ATP5MG, NIT2, HSPA5, SLC27A1, PA2G4, STAC3, HNRNPDL, EHD4, ACTN1, ACYP2, PC, GOT2, ATAD1, PDP1, DHDH, EIF4G1, SERPINA1, MCCC1, PSMC3, LAP3, PSMB6, MYBPC2, MYH2, PEA15, H1-2, SYNCRIP, SERPINH1, MDH2, COQ9, ACAA2, ACSL1, PSMD13, HOMER1, YARS1, ACTN3, AGL, RPL13, MCCC2, MYH7, DCTN1, MT-CO1, KLHL40, NDUFB11, SDHC, TKT, LRPPRC, RPS7, RTCB, SEPTIN7, IDH1, COPS7A, MPC1, DNAJC24, RPL12, ALAD, APOA1, MYO1C, DCN, RAB6A, CDH13, NDUFAF4, GDI1, CCT6A, FUNDC2, PRDX6, ANKRD2, PABPC4, OGN, YBX1, CROT, KNG1, MYH4, HNRNPA2B1, RPL11, SEC23A, DNAJA2, COPS4, PHB1, ANXA11, SSBP1, AGO2, COL6A3, TMED9, HSP90AB1, FNDC3B, PSMB1, DDOST, ACOT2, RPL3L, MYH3, MMUT, DHRS4, CDNF, RPL23, ACTC1, KLHL31, MLH1, NT5DC3, PDLIM7, FXR1, REEP5, MDH1, TPPP3, SLC4A1, DNAJA3, MACROD1, YWHAB, TGM2, PPA1, SERBP1, LAMB2, ZFYVE16, NNT, SOD1, HSD17B10, RPL10A, SELENBP1, HSP90B1, DSTN, NIN, NDRG2, NAXE, SERPINC1, AOC3, NDUFA10, PRELP, ISOC1, VAPB, RAB2A, RPS8, ANXA5, CACNB1, MYBPC1, GRHPR, PRX, EHD1, PSMB5, NDUFB3, CALU, GRPEL1, ABCC9, RPL13A, CD9, TRIM63, PDIA3, NDUFC2, MAP2K4, TNNI1, CBR1, ATP6V1B2, HADHA, LAMC1, ACP1, ADPRH, CYB5R1, RBM3, RPS14, NOL3, SLC25A12, FGG, DYSF, SDHA, RAB5A, DUSP29, PSMD12, BANF1, PVALB, PRDX2, TECR, LETM1, RAB12, FHL3, SYNPO2L, NUDT2, PRKAG1, ATP2A2, UQCRC1, TARS1, ARCN1, TF, GPD2, TRDN, LTA4H, TIMM44, MYL3, CYC1, ACLY, PPP1CB, ECI1, NDUFB10, PHB2, MICOS13, SCRN3, TRAP1, SLC25A3, ALDH2, RPS23, CCT7, EIF2S3, HELZ, STRAP, EIF3J, GATD3, SOD2, GPX3, RPL38, DPYSL2, ADAD1, CFL2, HNRNPF, ACAT1, SSR4, PSMB3, CAMK2G, CRYZ, RPL9, MYH11, FAHD1, COL1A1, PCCA, PSMD1, PGAM2, COPG1, FARSB, DARS1, COQ5, HSD17B8, CKM, SGCD, XPNPEP1, HSPA9, EIF4A1, TMEM38A, PLCD4, MT-ND5, MYLK2, FABP1, PAICS, SAMM50, CCT8, PPFIA3, PSMD7, ANKRD27, IDH3B, GPX4, P4HB, ENO1, ACTR3, ETFB, RTN4, MYH1, SRL, SUCLA2, ARF5, KPNA4, ATP5F1A, LANCL2, NDUFA12, NUCLEOLIN, OCIAD2, F13A1, NID1, CCDC18, DYNC1H1, HOOK3, TUBB2A, CAND1, DDB1, OLA1, HNRNPM, NDUFS1, CAP2, NIPSNAP2, TUBA8, NDUFS7, IDH3G, UGGT1, CAND2, MTHFD1, KLHL41, HSPB1, NPLOC4, TUFM, CAV1, AGPAT3, HBD, NDUFS3, ALDH7A1, CLYBL, LONP1, PRDX5, ALDOA, PSME1, NDUFA5, ARF4, UQCRB, NDUFV2, CPT2, COL6A1, MYOM3, PCCB, DOCK6, EEF1B2, PSMA5, ITPA, GAPDHS, PSMD2, MT-ND4, CNP, CMYA5, VAMP3, MAP2K2, MSN, ATP5PO, KRT79, PPP2CA, FITM1, ELOC, RAC1, RAN, ADIPOQ, HBB, NEXN, LRRC20, PSMA3, PSMB2, UBE2M, NAMPT, ATP5F1B, RPS15A, GPT, NDUFA8, PDHX, PPP1CA, CAP1, NQO2, AFG3L2, HARS1, IARS1, TMEM43, TUBB, ATP1A2, RAB35, CAB39, SLC16A3, TNNI2, TGFBI, BAG3, STIM1, OXSR1, CSRP3, VDAC3, ATP1B1, PLAA, PGAM1, ACOT9, NDUFS8, DLST, ATP5MK, COX6B1, APRT, MYH13, PRXL2B, PGM1, VPS35, PTMS, DTNA, ABCB7, PRKACB, TMED10, ECHS1, RPL24, CAVIN1, TWF2, AHNAK, PLEC, DUSP3, CA1, RPLP1, HSP90AA1, CYCS, ERC1, UQCRFS1, PHKA1, TEC, SPEG, PRKAR2A, RRAS2, PON3, KRT10, ALDH6A1, NDUFA2, NDUFA13, COMP, THBS4, FHL1, VCP, NEK7, CTSD, CAPN2, RAB1A, CAPN5, CUL3, CZIB, TCAP, HSPA1L, IMMT, ANK1, ATP5PB, RARS1, TUBA1A, FABP4, BLVRB, CST7, GPD1, GBE1, CAPZB, HIBCH, CAVIN2, PSMA7, RPS3, FKBP3, GSTM3, PDHB, HSPE1, AHSG, ASRGL1, COX4I1, HHATL, PARK7, CAT, CFL1, PSMC6, ACADS, IPO5, TRIM72, WDR1, RAB14, ETFDH, TPT1, LYPLA1, PCBP1, HNRNPH1, LDHA, ADCY10, COX7A2L, UBAC1, NDUFB5, SNRPD3, FECH, CST3, BLVRA, RPL6, CMPK1, KPNA3, GSTM5, TUBB3, AIMP2, VIM, MAPK12, MGST3, ACTR1A, PSMD8, HRAS, SAR1B, ST13, VMP1, MYL6, MT-ATP8, ECH1, RPL22, MYH8, RPL18A, FABP3, PSMC1, TTR, SYNM, UQCRC2, GRB2, FTH1, PSMD4, GLRX, YWHAZ, ACO2, AQP1, MYH14, RPLP0, NAP1L4, DNM1L, NRAS, FMOD, EEF1D, AAMDC, NDUFS4, SPR, GPD1L, TNNT1, TPM2, RNH1, PRXL2A, BZW2, PPID, OXCT1, COPS5, MYOZ3, RNPEP, ACOT13, TNPO1, ACADM, MT-CO3, NDUFB8, SMS, SFPQ, COX5B, CORO6, PGLS, FH, OGDH, TNNT3, PSMC4, HADHB, CUL5, PBXIP1, H2AC7, COXFA4, UACA, KERA, PFN1, COL6A2, ARL3, MTARC2, CACNA2D1, MBP, BPGM, ESD, TAGLN, RTN2, ARL1, RACK1, VDAC1, MB, PACSIN3, C1QBP, PPIA, PSMD3, ISOC2, ANXA6, ANXA7, PYGM, TUBA3E, MPI, EEF1G, TPI1, CISD1, COPS2, CAV3, UNC45B, SYNPO2, IDH2, CAPNS1, SRPRB, ABCE1, GC, ATP1B2, NDUFS2, AARS1, PADI2, FLNC, HSPD1, HK2, VDAC2, IVD, ANXA4, MT-CO2, CASQ2, TXN, CLTC, GSR, ARPC3, PPP2R2A, TFRC, BIN1, UBE2K, SCP2, EIF4A2, ATIC, LAMA2, ACTN2, HIBADH, NEFL, ANXA2, PTRH2, MYL1, NDUFB4, USP14, UQCR10, VAPA, MYL11, PPIC, H1-4, SEC22B, GSTM1, RPS2, EPRS1, HNRNPK, APOA4, CANX, SERPINF2, PRDM16, MTM1, GDI2, JPH2, EPDR1, CLIP1, ATP5F1C, GPI, TXNL1, LUM, DES, ATP5ME, GOT1, COQ8A, NDUFS5, MPST, PSMA6, PGP, ANXA1, HSPA4, NRBP1, PANK4, SLC37A4, SRPRA, UCHL3, WFS1, OTUB1, LMNB1, RPS18, MPC2, COX6C, SPTAN1, OSBP, RAB18, PRUNE1, NDUFB7, SLC44A2, GSTP1, ARHGDIA, ARL6IP5, NDUFV3, PSMD11, RPL31, COQ7, BTF3, PSMB7, ADSL, COQ6, YWHAH, ASPH, COPS3, APEH, YWHAE, USP5, ACADSB, CD36, RAB10, PLIN4, PRKACA, CYB5R3, RCN1, PHKB, ETFA, CRYAB, DDX3X, SLC25A42, ART3, IMPA1, EPHX2, PRKCA, COQ3, ASPN, PDPR, PAFAH1B1, EIF4E, ATP5PF, STIP1, GART, PDK4, MYH7B, TPM3, RMDN1, SLC25A4, LRRC59, RPL7A, INMT, MTCH2, PFKFB1, PSMC2, DLAT, TMEM14C, CACNG1, TCP1, DHRS7C, GNB2, TTN, FIS1, PGK1, EHD2, PREP, GSTO1, SPOCK2, SNTA1, GLRX3, PSMB4, AK1, TALDO1, NDUFA9, CARNMT1, VKORC1L1, SYPL2, PDHA1, CKMT2, YWHAG, BSG, CAPN3, DYNC1I2, ACYP1, PSMD6, NME1, PFKM, ERBB4, HSPB6, SMYD2, NDUFS6, ZBTB38, TMOD1, MAP2K1, CAMK2A, GSK3A, TIMM50, DNAJA4, RPL35A, CA2, CNDP2, ADH5, ACADVL, PCBP2, ACADL, RAP1A, RAB11B, RPSA, ARL8B, DDX1, TNNC1, PRKAB2, PLIN3, FGB, ENO3, GLUD1, EMB, RPS16, PRPS1, GMPR, HRC, GSTZ1, CCT2, RPS26, NDUFA7, GYS1, CASQ1, RPS4Y1, UQCRQ, OBSCN, RPN2, UBE2V1, H2BC13, PPP2R1A, DLD, TFAM, ADGRB3, ADH1C, UGP2, PSMA1, EML1, NT5C3A, TXNDC17, SERPINF1, DHX15, MYOZ1, RPS11, GNAI2, UBE2L3, PPIB, MLEC, MPZ, PMP2, MAGED1, PDK2, GLO1, CAPN1, ABHD11, CAPZA2, PSMD14, CDC42, RDX, RSU1, CS, OAT, EEF1A2, SLC25A20, GPS1, CAMK2D, ACSL3, PCMT1, PSMA4, CAVIN4, UBC, MAP1LC3A, FASN, PEBP1, HINT2, TUBA4A, RPL30, TMEM233, SAR1A, PHKG1, MAP2K6, KRT73, SEPSECS, PPP3CA, PPP3R1, TUBB4B, DMD, CHCHD3, CKB, ACAD9, ADSS1, SEC61B, GFM1, MIMS1, RAD23A, SNX3, AKR1A1, AHCY, H1-0, HINT1, USP35, CRK, CCT4, BGN, AK3, PRPH, DECR1, YBX3, RALA, RYR1, COL1A2, PSMC5, SH3BGR, RPL27, ACTB, ACTA1, CLEC3B, EMC1, TST, ATP1A1, NPM1, MYL6B, RAB1B, RHOA, SLC25A11, DPP3, RAB21, COX7A1, COPS6, NME2, SMYD1, MYL2, SGCG, THOP1, TMEM109, GLUL, APOO, ALDOB, BDH1, ALDH1A1, SYPL1, TIGAR, HDHD2, NARS1, MYBPH, RPLP2, ADK, BPNT1, PRKAG3, RAB11A, KPNB1, DCTN2, HNRNPA3, CA3, DDX39B, PRDX3, TMED5, WARS1, DBI, GSN, VCL, MDP1, COX5A, CHAD, LGALS1, AKR7A2, PGD, RPS10, KYAT1, IDH3A, ZNF251, HADH, EIF3L, MYOM2, TNXB, KRT17, MAT2A, ATP2A1, PLPBP, COL12A1, ATP5F1D, S100A1, EIF5, SLC25A5, SAXO2, LMCD1, FBP2, POSTN, TNNC2, AMD1, CRAT, RPS5, PHPT1, CALR, VWA5A, PRKDC, ENO2, JSRP1, CARS1, IPO7, IARS2, PYGB, ACO1, STAT5B, MYOZ2, VAT1, COMT, RPN1, HSD17B4, ACTBL2, CMBL, ALB, LMNA, ATL2
Column: supp_db15-0823_DB150823SupplementaryData1.xlsx-Proteins-Symbol
Caption: Supplementary Data

Genes (247): SLC25A42, GSR, COX4I1, ME1, ALDH6A1, DBT, SLC25A11, ACLY, HADHB, LAP3, VDAC3, GRPEL1, PDPR, HADH, LDHA, NDUFS5, IDH3G, RMDN1, OGDH, GFM1, CPT1B, ATP5MK, AK3, NDUFV3, ACAD9, ALDH2, COX7A2L, COQ9, VDAC2, PCCB, HSPA9, CKMT2, RAB1B, ACAT1, ATP5PF, TRAP1, DLAT, PC, NDUFA5, COX5A, ATP5PB, ATAD1, ATP5PO, ACADVL, PRDX6, CYC1, SDHC, CLYBL, PDK4, NDUFB8, GATD3, VDAC1, NDUFA9, NAXE, SPRYD4, COX7A1, HIBADH, SLC25A5, MCCC2, ATP5F1C, NDUFA2, MT-ND5, MTCH2, MCCC1, CROT, CHCHD3, PDHB, COX6C, GLUD1, RHOA, COQ3, NNT, ECH1, HADHA, MT-CO3, ATP5F1B, MT-ATP8, PDK2, NDUFS3, ISOC2, ETFB, ACO2, HSPE1, MPST, MT-CO1, ACSL1, NUDT2, ACYP2, ATP5ME, NIPSNAP2, BDH1, ATP5F1D, ACADL, RPS15A, TUFM, NARS1, SPR, SLC25A20, TXN, IMMT, ETFA, DLD, PARK7, NDUFA11, NME1, OXCT1, TIMM50, IDH2, HSD17B4, HIBCH, ABHD11, COQ7, C1QBP, HK2, COQ6, FAHD1, CS, ETFDH, GPD2, GLRX, PHB1, HIGD1A, OAT, TIMM44, IARS2, MDH2, DNAJA3, SSBP1, NDUFV2, HSPB7, COMT, ATP5MG, TST, ACADM, NDUFA8, FH, NDUFB9, CCT7, AIFM1, IDH1, FTH1, CYCS, IVD, SOD1, RAB11A, RPL35A, PLPBP, NME2, PDHA1, UQCRC1, SLC25A3, ACOT9, DHRS4, ACO1, GPD1, UQCRC2, NDUFS7, NDUFS4, RPS14, NDUFB3, ACADS, PTRH2, COX6B1, NT5C3A, NDUFA10, ATIC, PRDX1, NDUFB10, SAMM50, SLC25A12, ACOT2, LONP1, RPL10A, MDH1, COX5B, ACADSB, CPT2, FIS1, LRPPRC, NDUFS2, SDHA, PRDX5, NDUFS8, HSPD1, FASN, DLST, HAGH, NDUFB7, CRAT, SCP2, MTHFD1, TMEM14C, ATP5F1A, IDH3B, NDUFV1, GOT2, NDUFC2, PRDX3, NDUFB5, AFG3L2, RAB35, SUCLA2, HINT2, PHB2, MT-ND4, AKR7A2, GPX4, NDUFA13, TFAM, SLC25A4, HSD17B10, SDHB, RARS1, SUCLG1, COXFA4, IDH3A, NDUFA12, PDHX, UQCRQ, UQCRB, LDHB, HSD17B8, NDUFS1, UQCRFS1, FECH, MMUT, DECR1, COQ5, ALDH7A1, NDUFA7, ECHS1, NDUFB11, LETM1, NDUFA6, NDUFS6, QDPR, MT-CO2, SOD2, ATP5PD, FUNDC2, PCCA, ACAA2, CYB5R1, RAB11B, NDUFB4, PRDX2, ADSL
Column: supp_db15-0823_DB150823SupplementaryData1.xlsx-Proteins-MitoCarta_2_0
Caption: Supplementary Data

Paper: PMC4764144
